Paper: PMC5187913
Source: Rummagene, which extracts columns of genes from supplementary tables. Genes are given as human symbols even where the study used another organism, and not in the table's order.

Column: ijms-17-02113.nxml--Gene_Alterations
Caption: high degree of genomic/chromosomal instability, and are characterized by nearly ubiquitous mutations in TP53 (**Table 2**)  Selected genomic alterations and their frequencies in high-grade serous ovarian carcinoma from the TCGA aTP53BRCA1 cBRCA2MYCMECOMCCNE1PRKCIEIF5A2PIK3CANOTCH3KRASRAB25AKT2AURKAPIK3R1AKT1ERBB2KITFGF1EGFRBRAFPTENRB1NF1ETV4FOXM1LSRCD9RAB11FIP4FGFRL1
Genes (9): ARID1A, BRAF, CDKN2A, CTNNB1, ERBB2, KRAS, PIK3CA, PTEN, TP53

Column: ijms-17-02113.nxml--Gene
Genes (29): AKT1, AKT2, AURKA, BRAF, BRCA2, CCNE1, CD9, EGFR, EIF5A2, ERBB2, ETV4, FGF1, FGFRL1, FOXM1, KIT, KRAS, LSR, MECOM, MYC, NF1, NOTCH3, PIK3CA, PIK3R1, PRKCI, PTEN, RAB11FIP4, RAB25, RB1, TP53
